Paper: PMC9254640
Gene lists read by software from the paper's tables and supplementary files (Rummagene). Names were converted to human gene symbols, whatever the organism studied; row order is not kept.

Column: baac052.nxml--Markers
Caption: and 5 circRNAs. While most of them were predicted using bioinformatic tools, a few (**Table 3**)  Summary of markers regulated by ncRNAs with experimental validationCCND1MMP13ADAMTS5COL2A1CTNNB1MMP1CXCL12FOXC1SMAD3
Genes (9): ADAMTS5, CCND1, COL2A1, CTNNB1, CXCL12, FOXC1, MMP1, MMP13, SMAD3
